Paper: PMC11894329 (part 3 of 3)
Source: Rummagene, which extracts columns of genes from supplementary tables. Genes are given as human symbols even where the study used another organism, and not in the table's order.

Column: mmc4.xlsx-MCODE_score_G4vsG2-name; mmc4.xlsx-MCODE_score_G4vsG2-shared_name
Genes (21): FOXO3, SMAD4, BCL2L1, SRC, SIRT1, NFKB1, AKT1, RICTOR, CDKN1B, RELA, AKT3, XIAP, GAPDH, CDKN1A, PIK3CA, NF1, MAPK8, JUN, AKT2, CTNNB1, BRCA1

Column: mmc5.xlsx-MCODE_score_ConfinedvsG2-name; mmc5.xlsx-MCODE_score_ConfinedvsG2-shared_name
Genes (15): PLK1, KIF14, CDCA7, KIFC1, CDCA5, CDCA8, MYBL2, MKI67, CDCA2, TK1, UHRF1, MCM2, CDC20, NCAPD2, MCM5
